Paper: PMC10339646
Gene lists read by software from the paper's tables and supplementary files (Rummagene). Names were converted to human gene symbols, whatever the organism studied; row order is not kept.

Column: 12920_2023_1595_MOESM2_ESM.xlsx-Degree-gene
Caption: In total, we identified 439 DEGs (BH-adjusted p < 0.05, Fig. 2A, Table **S2**)  Supplementary Material 2
Genes (106): FUCA1, CLEC10A, P2RX4, SERPINB6, STAB1, CYFIP1, KYNU, CACNA2D4, PLOD3, NR1H3, GIMAP8, TGFBI, HSD17B4, AGAP3, ASGR1, CPVL, LILRB4, MS4A7, DPYSL2, CX3CR1, NUP62, PEPD, CFD, NAGA, HLA-DRA, PCSK5, SLC7A7, CD300C, TNS3, LY86, PLEKHO1, CD33, CD4, KLF11, CCR2, CST3, MPEG1, ERCC1, LIPA, PEA15, MAPKAPK3, PSEN2, RIN1, ALDH2, S100A10, SIDT2, NAAA, VENTX, NUP93, RRAS, CSF1R, ACO1, CLCN6, MARCO, ANG, CTSH, NAPSA, ALDH1A1, CD300LB, CNDP2, DDX28, HLA-DMB, SMAD3, CD36, VPS45, CD74, KCNMB1, VCAN, ACAA2, HLA-DPA1, UBE2E2, TTYH3, FGD2, HLA-DQB1, ASGR2, CRTAP, CARD9, ACVRL1, ANXA2, SLC27A1, CMKLR1, PLA2G7, UBE2D4, SORD, PINX1, SRC, DOK2, DUSP6, CD86, PLA2G15, HNMT, NRROS, ABI3, KIF13B, SLC2A6, PLXNB2, IRF8, ABHD6, P2RX7, HLA-DMA, DLG4, LTA4H, MS4A14, FZD2, ADAP2, SLC37A2

Column: 12920_2023_1595_MOESM3_ESM.xlsx-ARDS-Control_DEGs-Gene
Caption: of 20 was used to make the network up to scale free fit (Fig. **S3**)  Supplementary Material 3
Genes (150): H2AJ, DPM3, ATP5MC1, HNMT, MTRF1L, DPYD, SNX30, ADORA2A, UBE2C, MYCBP2, GNL3L, ZDHHC19, BTG1, CPVL, SMARCD3, SLC26A6, SLC7A7, PTTG1, RSPRY1, BLOC1S1, C11orf68, TGFBI, NDUFAF1, RASA4B, TMEM154, NAP1L1, MUC1, FBXO15, TRIM23, IFI27L1, PLA2G7, SIAH1, MTSS1, ZNF333, LIPA, MAP3K7CL, ACAP1, KHDRBS1, AFTPH, PRKAR1A, KLRD1, TYMS, FCER1A, RETN, PDK4, RFTN1, ARID4B, HLA-DRA, DUSP6, CRTAP, RGS2, SNRPD3, KMT2C, CDK2AP1, ABCA7, HLA-DRB4, SLC46A2, MARCHF1, BLTP1, TCEA1, RNASE2, GRK5, CD63, CDC14A, SASH1, DPYSL2, SARAF, SCAND1, MS4A7, CCNF, PACC1, CCNB2, RESF1, TUBG1, RIN2, PTGER4, TPX2, TRIT1, CIPC, PTBP3, H2AX, RMND5B, DMXL2, ATM, KCTD12, CDK1, CSF1R, CDCA5, EPB41L3, NECAP2, TROAP, RAI1, GAPDH, ZFP36L2, P2RX1, BPI, KCNMB1, ZNF217, RNF125, POLQ, ROMO1, CDC20, COX6A1, NACA, L3MBTL3, EBLN2, C1orf122, MPZL2, PRSS57, RALGAPA1, CX3CR1, PSMD2, TK1, GMCL1, CDK8, IFITM1, FGD2, PCNX4, SLC4A8, GPAA1, CASP2, KIAA2013, RTN1, MPEG1, SLC66A3, ZC3H4, GABPA, TOPORS, M6PR, CPNE8, PSMB7, YWHAB, ZNHIT1, CEBPE, ZC2HC1A, PAN3, ZNF518B, CD1D, IER3, AGAP6, CCT6A, CPEB3, PTPRC, UBL5, CDC42SE2, ATP2A2, HTRA2, WRNIP1, ZFP14, TAF5L

Column: 12920_2023_1595_MOESM3_ESM.xlsx-Sepsis-Control_DEGs-Gene
Caption: of 20 was used to make the network up to scale free fit (Fig. **S3**)  Supplementary Material 3
Genes (180): MARF1, TMEM207, CHRNA5, TMEM131, TSPYL6, DPM3, MDFIC, RTN1, RPGRIP1, ENTPD3, TCEA1, UBE2E2, DENND1A, HERC3, NUDT15, BICRA, VAT1, DTX1, PLP1, KCNH6, NDUFAF1, MTRF1L, BDKRB1, BACC1, ADD2, PTK6, PKNOX1, FRA10AC1, TRIT1, SLC8A2, PBX1, STH, SSNA1, TGFBI, G6PC1, DUSP15, PRR15L, PSMB7, RTL8B, SLC16A13, SCGN, ROMO1, ECI1, KCNJ10, ZC2HC1A, ADRA2C, DLG5, DENND1B, HLA-DQA1, SMG8, CD1D, NDUFS5, GNA12, CACNA2D3, TMEM258, DPYSL5, CD63, GRK5, MPEG1, GRB14, DNAJC2, THOC2, GCAT, ATP6V1E1, HLA-DRB4, CACNG1, AMDHD1, ADD1, CASTOR1, BRINP2, NDUFB7, SHOC1, VPS26B, CACNA1D, TMEM163, TCERG1, RBM41, NACC1, CNNM1, DAD1, CEACAM3, ATP5ME, SNRPD3, GUCD1, MT-ND6, PCTP, UFC1, CTDSP2, C9orf78, MED25, MAP1S, CD38, UBE2C, POLQ, CIMAP2, VSTM1, OTX1, ADORA2A, NAA15, GARRE1, GSTO1, MEA1, ST6GALNAC4, PRKACB, BANK1, UEVLD, VAT1L, CDK5R1, HOXC10, MPLKIP, SIGLEC9, HSD11B2, IFI27L1, UBL5, RNF213, EFNA4, TGM6, CPEB3, TYW1, NRIP3, NECAP2, MET, ATP5MJ, MRPL51, HARS1, TAF5L, MROH8, VENTX, TNPO1, CIB2, AKAP3, PTPN7, KMT2C, USF2, TP53I13, SLC46A2, NR2F6, ODAD4, RNASE2, ERI1, ZC3H12A, TCEAL9, COX18, COX6A1, TGOLN2, SPECC1, ACAP1, CLRN1, TMEM9, ZSCAN18, ALX1, SPICE1, CDK8, CHRNB3, DCAF16, RGS19, IER3, NAPRT, BSPH1, ZBED3, SOX12, ARTN, MOS, BLOC1S1, SNX1, ZNF728, BRD4, NR3C1, OR14C36, RSRC1, TNS3, SOX30, IP6K2, NPY5R, MYL12B, IRF8, PSMF1, ANKRD40, NDUFA1, PARK7

Column: 12920_2023_1595_MOESM3_ESM.xlsx-ARDS-Sepsis_DEGs-Gene
Caption: of 20 was used to make the network up to scale free fit (Fig. **S3**)  Supplementary Material 3
Genes (162): NSL1, NEURL1B, INPP5D, KMT2B, KEAP1, ZNF626, PIGQ, CSPG4, FOXJ2, SYT8, EPN1, PYHIN1, SYTL2, SH3BGRL, SLC4A8, IRF2BP1, ERG28, TMEM154, SPTA1, MAP2K3, NEMF, HACD1, LAMP3, WIPI2, NBAS, PCYOX1, MARCHF3, BLTP1, IL5RA, EPHB6, CDC42BPA, CD3G, SHOC1, FOXO3, B4GALT3, PTPRC, TSPAN1, PBX1, TGFBR3, TMCC2, PM20D2, ITGB1BP1, CCDC124, ZNF777, GBGT1, AADACL4, PINK1, MS4A7, TUBG2, ATRN, ULK1, RNF10, PALM2AKAP2, DYNLL2, DENND1A, BRD4, SREBF2, YPEL4, KLRD1, DUSP15, KLHDC8A, KLF3, MUC1, LRRC8A, GRB14, KMT5C, IQCC, COL7A1, CDK2AP1, RHOQ, CD19, KLRF1, SH3GL1, ALKBH5, ZNF592, AGBL5, FAM3A, PTGDS, STX5, SMOC1, SLC66A2, AKAP8L, SYNDIG1L, ANKRD9, RPS6KB2, GZMM, PRCC, ANKHD1-EIF4EBP3, INPP4B, SHC2, DTX1, MED16, KCNMB2, IPMK, TNIP1, IP6K1, ADRB2, MFHAS1, ISG20L2, GAPVD1, ATP6V0A1, WDR13, SMG7, TAAR8, MAPK8IP1, ARID4B, ABCB6, MSI2, TRIM11, CA13, UBAC1, NRK, PID1, SEC16A, THAP12, SPTB, COG4, RBM41, RNF26, E2F2, KANK2, GIMAP7, SLC39A13, PTPRS, C1orf116, CCL5, SLC7A5, GNPTAB, MOB3C, KLRG1, TATDN3, ZNF653, KLRB1, AEN, LARP1, RD3, DSTN, FGFBP2, QRFPR, AOC1, YY1AP1, ANKRD36C, RAI1, NAP1L1, PLEKHF1, REEP4, RAB27B, CX3CR1, MACO1, UBE2M, EMID1, NPEPL1, E2F4, TM7SF2, CD84, WDTC1, BAP1, YJU2, PLIN4, RTN4, DUSP6, GFOD2
